Paper: PMC8656992
Gene lists read by software from the paper's tables and supplementary files (Rummagene). Names were converted to human gene symbols, whatever the organism studied; row order is not kept.

Column: cancers-13-06146.nxml--BCCs
Caption: The most frequent gene mutations that characterize BCCs, SCCs, and BSCs are shown in **Table 1**  The most frequent gene mutations that characterize BCCs, SCCs and BSCsPTCHSMOMYCNPPP6CGRIN2ACSMD3DCCPREX2APCPTENPIK3CAARIDIA
Genes (11): DCC, GLI1, SMO, PPP6C, MYCN, APC, CSMD3, PTEN, PREX2, PTCH1, GRIN2A

Column: cancers-13-06146.nxml--SCCs
Genes (15): NOTCH3, CDH1, TGFBR1, NOTCH2, TGFBR2, NOTCH1, BAP1, PDK1, HRAS, NRAS, CDKN2A, CASP8, KRAS, AJUBA, KMT2D

Column: cancers-13-06146.nxml--BSCs
Genes (11): PTEN, PREX2, APC, SMO, MYCN, DCC, PIK3CA, PTCH1, CSMD3, PPP6C, GRIN2A
